Paper: PMC10907399
Source: Rummagene, which extracts columns of genes from supplementary tables. Genes are given as human symbols even where the study used another organism, and not in the table's order.

Column: BLOODA_ADV-2023-011687-mmc2.pdf-5-Marker
Genes (5): CD27 KLRG1 KLRC1 CD28 B3GAT1
